Paper: PMC9297641 (part 7 of 92)
Source: Rummagene, which extracts columns of genes from supplementary tables. Genes are given as human symbols even where the study used another organism, and not in the table's order.

Column: 12920_2022_1306_MOESM3_ESM.xlsx-GO_gene_sets_used_in_the_GSEA-Unnamed_42
Caption: Additional file 3. GO and KEGG gene sets used in the GSEA
Genes (2371): DHCR7, SOX4, ERCC1, POLR3B, FCRL3, ABCC2, DNAJC3, PRTFDC1, CSK, SLC4A4, MOGAT2, RBPJ, AKAP8L, SPI1, CSTB, MPV17, CBFB, KIFAP3, PAXIP1, IL18BP, CHMP2B, MMP8, KIF3A, OPN3, NME4, UBE2B, ST3GAL4, COQ7, CCR6, ACACA, SLC1A2, IRF2BP2, EIF4G2, AP2S1, MARCKS, SGCG, GNL3, CREBBP, PSTPIP1, HMGB1, TPM2, F2RL1, ACVR1, ADCY6, COL8A1, RFWD3, GCSH, PRKAG2, DNM3, NOVA1, PURA, EMD, ACOX1, NFKBIL1, ENO1, SQSTM1, HSD17B7, IKZF3, MARK4, SIRT2, KCNMA1, PRKCD, FRG1, EFNB2, RFFL, CXCL1, GZMM, PPARG, OTOG, UGP2, COL7A1, ZNF513, FOXF1, IDUA, ISLR2, EGR1, RNF34, TDP1, PEX26, CLCN2, FUCA2, DYNLRB2, ESR2, OGG1, MAP3K7, NLRP1, PIM2, RBM4, ITGB4, EFNB1, PSMA1, TFCP2L1, IFT20, ABCA3, ALKBH5, GLI1, HADHA, DYNC1LI2, CR1, FKRP, PLD3, HTR2A, FIGNL1, TMEM102, RAB3GAP1, GRIN2B, GCDH, FCHSD2, SIN3A, PALS1, AGRN, SYNJ1, CNR1, WDFY3, GPR3, FYCO1, LMNA, DHX9, LMAN2L, ANGPT2, GNAS, GLCE, ARRB1, LHPP, LRP5, ATP2A1, LIF, SPTBN1, XCR1, THBS1, HOXD9, SYTL4, TYROBP, CRHR1, MYH3, ERBB4, FDPS, TNFRSF21, TICAM1, B3GALT2, CYP11B2, MYH6, CA2, BAD, DGKE, APC, IL2RG, PLA2G3, MTPN, CPEB3, MIB1, FOXE3, DKC1, ROCK1, EIF4H, UNC13A, EVC, TLR2, VAMP2, ALPI, PIK3R1, MPP1, LAPTM5, STX1A, TBCD, MID1IP1, MKKS, PEPD, TAF11, FPGS, MC1R, AMT, PLXND1, PPFIA4, PRKD2, ALG2, PANK2, RASGRP1, CACYBP, KCNJ13, HMGCS2, MS4A1, CCL25, PIWIL4, BMP2, IGFBP1, MTHFD1, LEMD2, NOX1, MESP2, CCDC28B, POLL, UBE2D3, DNMBP, SV2A, VAMP3, FMO5, IL2RA, CCBE1, MITF, COL9A1, GBP4, CPSF1, CEP63, GAA, SLC9A1, KCNN4, LRRTM2, RRS1, PBX1, USP35, SPRED1, PAIP2, GTF2H5, CNNM2, FAM111A, RANBP1, DPP4, PTPRQ, PTPN12, PSME4, RYR3, CNTNAP1, TYSND1, C4A, UBAP2, OR8J1, MMP21, PSMB10, EDF1, B3GALT1, DERL2, RAB43, ACD, EHMT2, KHK, ZNF365, CCT6A, RHOC, PARK7, BMP1, TLR7, PLCD1, TSPYL1, B3GALNT2, DRD4, BAK1, IVD, PADI2, PTK2B, NPHP3, GOLGA5, MSH6, KIF3B, PDE2A, PIGN, MTMR8, NUDT21, PIGG, MAFB, HOXA9, BMPR2, HK1, PROS1, CNIH2, RPL13, ANGEL1, ARL3, SPRR1A, ADORA3, AFG3L2, CALM3, MRPS23, ABHD3, SON, TWSG1, CHST8, FZD9, YIPF6, PITPNM2, FKBP1A, KEAP1, SNTA1, ZNF451, CD40, CHST11, SMURF1, ECT2, NLRP3, APEX1, CHN2, ERBB3, MYH7, NDUFS4, IL12A, PIGL, GNAI3, TPM1, KIAA0753, TFRC, ANAPC1, SSBP1, ADAM2, PGM3, SLC35A5, ADNP, SLC26A2, MAGEL2, ENPP3, IRX2, NRK, MORC4, LYN, IFNA10, DNM1L, SYT9, CYP11A1, IL2RB, CLIC2, TSNAX, BRCA2, ERLIN2, PARP1, NDUFB11, ISL1, VPS33B, CPNE2, PLCL2, PON2, FAM20A, DECR2, SLC6A6, IDI1, FXYD2, RAP1B, HEMK2, CDK5RAP1, SAV1, HK2, GAS6, ICMT, EIF4G1, CLTC, CLEC4G, SYT11, CASC3, EPX, TRAPPC4, TERT, GRPEL2, TEX10, APOBEC3F, KCNE3, CA11, PMCH, PDE4D, SLC28A3, GPR27, NDUFV2, DLST, ETFDH, TREM2, TARDBP, BRAF, HSPA1B, SLC4A5, DAB2, ELOVL3, CDC42EP1, FOXP3, RASA3, IK, RNF157, EGR3, MUC1, BTN2A1, LTB4R, CYP26A1, E2F6, ALG9, HM13, SOX18, HMOX1, WNT7A, SPTAN1, PRRT2, U2AF2, ARG2, AHSG, L2HGDH, TRMT5, FANCB, ATG5, DHH, WNT1, SLC35B2, DBN1, PKD2, FYN, ASB11, PABIR1, ATP2A2, TAF9, TNIK, CORO1C, KCNK18, SERPINI2, AQP2, OXCT1, DVL1, SRD5A2, HINT1, ACTB, GBP1, P2RX7, SMARCD2, FBP1, B4GALT7, PIWIL1, PARN, SNW1, DPEP3, CEP290, ATP6V1B2, CAD, YIF1B, DYNC2LI1, CHRNA10, CD74, TOM1L2, AGXT, ITGA1, PYGO2, NEK9, JPH2, DNM2, LAMA3, TSEN2, TNFSF15, LRP1, GNPTG, SMARCB1, MRPL48, CSPG4, RNF38, BDNF, ACE2, HSD17B4, HLA-A, RET, TXNL4A, POU5F1, PML, NUPR1, POR, SPRY4, NMI, PPM1F, HSPB1, FOXJ1, GSR, ZMPSTE24, BAG1, SLC25A29, HORMAD1, DRG2, ZSWIM6, NOS1, IL31RA, TBP, TCP1, SMO, RYR1, CYFIP2, UBE2V1, CMTM5, FUT4, NFKBIA, ABCB7, SYNPO, DBT, ATM, AGTPBP1, EYA4, PRDX1, PIK3CA, CSF1R, TIAL1, PLXNA2, LDHA, ULK1, EPHB2, TNFAIP3, MYLK, ST6GAL1, GRHPR, STAT5B, HCN3, CAST, GPT, NONO, NES, SULT1A1, SLC22A13, ITGA2B, SMAD7, FBXW11, EPHB1, WT1, HAT1, TSPYL4, ITGB8, DUSP6, RPL3, RELB, MLH3, FBXO11, SMARCC2, DTNA, MYH9, HCN1, CPT1C, HDAC2, SCN1B, EHHADH, NPC2, LAMA5, NELL2, SOCS1, GSK3B, POLR2J, AP3B1, PTX3, ATP6V1A, NIT2, FGF9, PRKCA, GNRH1, SYK, STC1, SYF2, NGRN, SERPINF1, SMARCAD1, ACTR5, TXNRD2, TGFB1, DNAJC6, SPC25, TAC4, CD151, E2F1, GDAP1, BLM, NDUFC2, TRAK1, TBL1XR1, DPM1, IL1B, RELA, XRCC4, MAP1B, HOXA6, GNPAT, PPOX, CD34, TAOK1, FLCN, BNIP3L, VAV1, COL6A2, PTGER1, YBX2, GRIN2A, KRT18, TAP1, PCSK6, NLGN1, GDF5, MAP2K2, RGN, MAP3K1, ESPN, AP4E1, TJP2, ABCC6, B4GALT1, SUPT6H, EVI5L, FGL1, CAPZB, KIF5B, KYNU, YBX1, PAK2, ARMCX3, PPP4R2, MRPL2, REST, EZH2, COL12A1, FOLR1, SLC18A2, MAST2, YY1, PHKB, IFNA21, EXPH5, KLF6, DNAAF11, PKD2L1, FANCF, HSPG2, CCR2, HADHB, RAC2, DDX1, CNIH3, KCNB1, PSMB6, GSN, PTK6, TNFSF12, CHMP2A, CRBN, NDEL1, KLHL12, TCN1, GCLM, HRAS, DNAJB2, PPP1R9A, GRIN3B, PPM1A, DEFB124, ADD1, RPS7, IFIH1, ARHGAP17, OR2A14, OCRL, DRC2, ATRX, MTRR, CD99, DUS3L, KCNJ14, PICALM, DCPS, TFAP4, RCBTB1, RARG, DES, RPS15A, SERPINB2, GLYCTK, PIP5K1C, USP36, KIAA0586, TMEM126B, CLN6, P2RY6, ATP1A3, IL12RB2, TEK, PLA2G4E, COX5A, BBS7, PCK2, SEH1L, CRHBP, CHD2, VCP, CLTB, SOD2, PYCARD, WNT2B, ATAD1, NOTCH2, STRAP, DNMT3B, EFEMP2, SLC33A1, PER2, ADD3, DRG1, NKAP, ATP6V1E2, GHRL, GATM, WWOX, RIPK4, RDX, TBC1D24, ABCA6, KCNQ3, ERCC2, IFNAR2, PIK3C2A, CTTN, SDC1, ACAD10, PIK3R2, CD1D, CHRNB1, CLTA, EIF2AK2, HLA-E, TBXAS1, KCNJ2, CD160, PSMC6, MAPT, LRRC15, DUSP2, ZNF354B, COQ6, TACR3, GDF9, THOC1, KRT1, ADRB2, IFNGR1, NFIA, G3BP2, UBAP2L, IL6ST, PAK1, GSTO1, POLR2D, ACHE, IL12RB1, HLA-F, LETM1, PHACTR2, WAS, SMARCA5, POLR1E, SUPT7L, CHD4, SLC25A20, OSGEPL1, KCNK4, IRF6, PPID, GSTT1, BACE1, TERF2IP, ABCG8, ARHGAP5, TMOD4, CTSK, FXN, PDGFRB, PLAG1, QPRT, COL2A1, CLCF1, PLA2G4C, SIX3, PRTN3, FGFR3, SURF1, MLH1, DCN, CLTCL1, PIK3CB, MAS1, GABRD, NEK10, CYP1B1, OPLAH, CYP2D6, PDCD1, SERP1, NDN, TRIP13, MTHFR, NEU1, SLC6A2, NPFFR1, SLC3A1, MAPK7, CYP27B1, LTF, AHCTF1, UCN3, COX11, RHOA, SP3, STK11, CLN8, DCP2, FGF1, DDX21, CLDN3, SFRP2, STIM1, RAB26, PRF1, HMGCR, SLC25A37, SETX, EDAR, VPS4A, SNAP25, COX7B, TWIST1, ARHGEF6, ACACB, TIAM1, SLC10A2, COG4, BMP7, STXBP5, CRADD, HLA-DQB1, CUL7, KLF9, GUCA1A, CDC27, GAN, RAB3IP, LILRB1, NEK1, GRIA3, IL3RA, SERPIND1, CFH, EN1, PPARA, SMG5, SNAP29, NTF3, PROC, REPS1, PPIA, ZNF622, KRT10, ASXL1, YTHDF2, ADH4, CNN2, FABP5, SERAC1, AP2A2, HIPK2, PDE6A, TRNT1, ELK1, RAPSN, MADCAM1, RHBDF1, RAB11A, PRDX2, SYT7, KCNIP2, GTF2E2, POLG2, CD38, TLN1, SETDB1, MTHFS, TCF23, NCKAP1, TNFSF13, DDX3X, RPS26, CLPB, LRRK2, IRX3, CD63, GPR101, TRIM25, RAD21, PELI1, PRICKLE1, EEF1A2, MYH11, TLR3, DST, MUSK, BST1, NNMT, KIFC1, FBN1, CCR7, RAD51C, ANXA1, CYBB, IRGM, SPACA3, ATF3, IKBKG, TULP3, APOA1, GRN, P2RX2, PLK1, HRH2, SLC4A11, SMAD1, BAG4, AGTR2, PLA2G6, SYNPO2, RAB23, RAB37, PPME1, WNT11, TCF4, BUB1B, OSBPL7, ARC, ANLN, MYL4, AVP, CNOT10, ZMYND11, CHEK2, CD4, JAG1, CRABP2, SLC27A1, SS18L2, PDZK1, CHCHD4, RNF152, EXT1, ASAH1, HGF, TTR, CLCNKB, IDS, RHBDD3, B2M, PCCA, SNRPA, NDST1, ABCA4, NPHS2, TBL2, HES5, PDXP, SI, ERCC5, FGF3, GLA, MRAS, PATZ1, SLC25A22, MYSM1, VPS37B, PSPH, VNN2, ARL6IP6, GTPBP2, ARID1A, SLC35A1, RAB3B, SRF, SLC5A2, COL1A2, LARP1, PRMT2, RSPO2, BLOC1S3, POLR2L, RNF13, SEMA3F, ESRRG, DRC4, GBA1, SMARCD1, SUMO1, GALNS, SERBP1, IL1RAP, TIMM22, UBQLN4, PDK1, LAT, GPM6A, IL27RA, NUDCD2, BCL10, PHGDH, DLG2, HGD, AHDC1, OSTM1, ARHGDIB, TCF12, HESX1, CRH, MYO5B, CYP2E1, GHITM, COL6A1, TGDS, SLC25A1, DDT, ARF6, FXR2, PCNA, MRPL51, RANGAP1, CTSH, POLB, DAZAP1, LILRA5, DIAPH1, TBX21, STOML2, SAMD9, PSD2, JSRP1, BTBD9, NDUFV1, BID, ADAR, COL1A1, PPP1R1B, KLHDC3, PLAUR, STXBP2, FHIT, TNFRSF1B, ELAVL4, SLMAP, PRKAR1A, OR9I1, SP110, YY1AP1, DYNC1H1, MYO18A, THRAP3, SFMBT2, ARSB, POLR2G, SNTB1, BARD1, TRPV6, DGCR2, PRSS12, LEF1, ITGA7, GSTP1, HLA-DMA, UBE3A, UFC1, ALB, LRP12, ABI3, PSMB4, C1QTNF3, PTK2, NKD1, SENP6, SMAD5, SEC24D, MAOB, CSNK2B, MAP2K1, PTPN6, THEM4, THADA, SOX6, MAPK14, CALM1, EGF, MYOG, PDGFD, ABCD2, VIL1, GNB1, FGB, ZNF675, GTF2IRD1, AOC2, SEMA3E, ANGPTL4, HLA-G, SLC9A7, SLC25A13, IL7, UROD, SEMA6D, CDH2, SLC2A5, E2F2, DMC1, SLC34A3, LEP, AIF1, SDHA, METTL3, MAPK3, PTBP2, RHOB, E2F7, RPL15, ERCC3, CEACAM1, POP5, GIT1, MATR3, TTN, PRX, WRN, F11R, DEFA4, OTUD6B, TRAIP, BMP5, ZFYVE27, SLC7A6, CIITA, TRPV1, CKLF, NUP85, CLIC4, NEDD9, TLR4, B3GAT3, TNNT3, COL6A3, GNA12, PARS2, RAP1A, CASK, TTC19, PIGT, SFTPC, CPSF3, ADRA1D, MRPL34, LIMK1, IFNG, PHF6, GNAO1, BRPF1, P2RY12, MYD88, GABARAPL2, TMEM106B, GPR137, ZNF16, ITLN1, MRPL44, RNASEL, BAG3, CBX2, PKD1, PPP6C, LDLR, DCUN1D5, ACVR2A, TRIM46, ZFYVE1, GCNT2, LIMA1, RAB6A, POMT2, NR0B1, SCNN1B, CCT3, CRYGS, BICD2, HIF1AN, LRBA, NEFH, ZNF580, TSLP, FKBP10, BNIP3, IRAK1, STARD3NL, ALDOA, MTX2, AP2M1, PSMA3, IFT81, FOXB1, GTF2F1, PYGL, ACADVL, HOXA5, TF, TRAK2, TSC1, SLC17A5, TUBA1A, HS6ST1, PCDH19, POLG, TBC1D12, IRS1, BANF1, MPI, CAV3, KIN, NR2F2, FRMD4A, NCALD, HIF1A, CAT, MRPL16, POU4F1, CASP8, HERC2, TGFBR2, PLCG1, WDR77, EXOSC9, CNGA4, BTK, GZMA, STXBP1, C1R, NPPC, PIGY, EPHB3, ADD2, NPHP1, GPX4, SDCCAG8, MAN1B1, CTSL, KCNJ10, TOE1, C3, LTB, ERCC6, FANCD2, CCDC47, LCAT, FAM20B, INPPL1, CYP1A2, ATR, MELK, IDH2, DUSP19, MRPS18B, RUNX1, ADAM17, SCARB2, FHL2, CYCS, CTDP1, GAL, CLN3, STAG3, AQP3, EGR2, SLC1A7, HSPA1L, DEAF1, RB1, NCBP1, BBS2, ITGA3, GNA11, CHMP5, EGFR, CTNND1, TRRAP, MGLL, ABCG1, AIRE, IL10, PEX16, PDCD5, SH2D1A, UBQLN2, HOOK2, ANAPC2, ZDHHC17, HPRT1, GNMT, ATF2, MAP1A, MBP, CXCL6, CHRNA9, NDUFB8, SEC61A1, STAG1, GTF2E1, CRKL, DCUN1D2, RPS19, FAS, GCH1, SIRT1, MT1A, RAC1, DPY19L1, BRD9, PDXK, LCP1, IFNA13, PYCR2, GPR119, DTX3L, PSMB8, PRKAA1, TFG, RGR, ABLIM3, MMAB, MEF2C, ADIPOQ, SLC1A4, GFM2, GALC, RPL21, HCFC2, RPS14, TTLL12, STX19, AAK1, NCBP2, HHEX, CCNB1, RNF183, DAPK2, CACNA1A, G0S2, KRTAP19-7, COG8, IFT140, LSS, MIF, KCNH8, DLG3, COL5A1, REEP6, HIGD1A, FIP1L1, RAB34, ORMDL2, A4GNT, ATG10, ATP7A, IMPA1, SLC44A1, NUP62, RUVBL2, NUP205, ACTL6A, SFRP1, EHD4, NUS1, VDAC1, ASCL1, CRYM, KCNJ8, PPP2R5D, SOAT1, IL6R, CXCL12, GHSR, UBQLN1, DDX11, CD55, APEH, PPP1R14B, BCL2, CASP3, LIPE, TPH1, ANKRD11, ZBTB24, TBC1D10B, SCO2, EOMES, RPL38, GALNT11, ICAM1, PPP2R1A, KIF7, NUFIP1, NPY2R, VAMP1, ADIPOR2, TP53, PADI6, CTSS, MYO1A, RPS15, CTNNA2, BCL9, CCL2, FH, FANCC, GAD1, FURIN, CNOT1, RAB27A, EDA, PAX9, KCNH3, CNOT3, STK36, RAD23A, ABCA2, SOCS4, HSPA5, AHI1, DEFB104A, KRTAP10-11, RAB3A, IL1R1, PEX10, CLC, PTGER4, ADAMTSL2, HSPD1, ATRN, ACTA2, TNF, PNPLA8, FRMPD4, MACF1, AMBP, SLC13A2, IL15, CRB1, KIF5C, NEDD1, FABP4, SMURF2, SLFN13, SLC15A4, NFYB, PDE8A, NSUN2, NCSTN, MYOD1, RPL31, MKS1, KLKB1, DOCK10, BIN1, DICER1, EPC1, HGS, SRC, RSPRY1, SNX14, TMEM43, ITPR3, PIGO, XKR8, DGKG, BRSK2, RAB18, COX8A, GLI3, ISCU, RPS10, AIPL1, ADORA1, GBGT1, ADH6, SDCBP, IFI16, VPS13C, GTF2I, CIB1, SLC30A10, RAN, RPA3, MEN1, SSNA1, ALOX15B, HMGA2, PARP10, GM2A, AXIN2, TGFBR3, RTN4RL1, ATP1A1, MFHAS1, FGF17, ADCY9, SWAP70, ACTN2, VWF, DPEP1, FARS2, CYB5A, CPEB2, PDSS2, ITGB3, KPNA1, JAM3, DACH1, RAF1, DCTN1, CCT5, PSEN1, SLC6A4, ATIC, PIGX, BCOR, MECP2, AKR1B1, TAL1, ZNF462, KIF23, VPS13B, CTLA4, KLRC2, ZFP91, LHX4, GABRA2, ITGB1, CLDN5, SYNE1, TAF1, SCO1, KCNJ5, GPI, ARL2BP, PTEN, BMAL1, SETMAR, NSDHL, RPL24, JAK2, HDAC1, CLDN17, REXO4, STAR, EPS15, MAP3K4, NAPB, GRIPAP1, GTPBP3, PRKACA, COL11A1, SETBP1, GFI1, PCDHGB6, CHI3L1, PHEX, RPL6, MDFI, SIRT5, ANXA8, CYP26B1, SIPA1L1, PHLDB1, UPRT, STMN2, SPHK1, ATP2B1, DGCR8, TNFRSF1A, CRTAP, BCR, NLGN2, RPL36AL, CROT, COLEC11, CASP4, DYRK1A, PIK3CG, ZDHHC5, ARID3A, RETN, PDCD4, PLSCR1, SELE, ROCK2, CLEC4E, NXN, GATA3, S100A9, RP1L1, ARHGAP4, GCG, IDH1, PDE6D, CYP7A1, GUCY2D, MME, BSCL2, SLC6A9, TNNI2, GDNF, KCNN3, VPS13A, SMAD3, STAT4, CAMSAP1, NF1, CRK, PLCE1, HLCS, ACSL6, CRIPT, NMD3, OR5AR1, MRPS7, CNN3, AVPR1A, PTPN2, ATN1, KLRK1, RTF1, ELN, GRWD1, EXT2, IL7R, HLA-DRA, EREG, AKR1C3, CPLX4, CDT1, GSK3A, RTEL1, SEC24C, PSAP, CCL7, CHST6, MTA2, NEFL, C1S, TRPV4, ADRA1A, ITGB1BP2, DUSP22, HSPA6, PRKDC, HAO1, PECAM1, CPNE6, CYP4F3, APOC1, SRI, HOXD13, CCDC22, ZNF326, RUFY3, SFXN3, GADD45A, MATK, KRAS, SPTA1, DSTN, TP53BP2, FOXK2, PAX1, CHM, EVC2, BCL2L1, CSNK2A2, IGFBP6, MAN2B1, ARL2, SOS2, FLNB, COPZ1, MAF, RPTN, DVL3, SESN1, MLLT3, CEP57, CPAP, SRCAP, SNRPN, TNR, RPL18, PEX5, FAH, ZNF148, XRCC1, APP, DCLRE1A, RPL27, MMP2, HBQ1, PF4V1, SHH, ADA, TFAP2A, HMX2, MORC3, BAX, EXO1, DLC1, COL9A2, MYL2, FBXO4, IKBKE, FFAR3, AUTS2, PLD1, SREBF1, LRRC19, LGALS3, WDR19, MOAP1, LIPA, ACTL7B, CCR5, ALG14, GFPT1, TRPC6, SMG1, ABL1, BCAS3, RPS28, LONP2, DOCK11, CHEK1, ACSS2, TFDP2, FASLG, PEX1, REEP3, SLC1A5, RPGRIP1, SLC27A6, EDN1, DSP, GABARAPL1, RPA2, CBS, WFDC10A, SGCA, DHODH, LDB1, AMPD3, CSNK1A1, NKX3-1, KPTN, NBN, SLC11A1, HLA-DRB1, IRS2, FUCA1, ATF4, CYP2S1, VPS11, PSMD2, UMOD, PPP1R3D, SIM1, TRIM6, PRELID1, G6PC1, STXBP3, HSD3B7, CHORDC1, SPTLC2, OBSL1, TCF7L2, PTPN1, UPB1, MTAP, EBF3, SAMD8, RIGI, PHPT1, B3GALT6, SLC4A1, SPAG16, LAMA2, NDUFA13, RPL35, ALOXE3, PARD3B, FOXC2, SELP, ZNF35, ERCC4, RAB21, CD14, SLC13A4, COQ2, PNPO, TSC2, SHMT2, BAP1, SDHD, LGALS9, RFC2, FTSJ3, FHL1, PIN1, OAS1, RBM8A, CHGA, AKT1, NMT2, CIAPIN1, PIK3CD, SMYD2, CAMP, OR11H4, COL24A1, DNMT1, RIMS2, SART1, NCOR1, GCKR, SEMA5A, ATP1B3, XYLT2, TMEM107, PAX2, ITGA6, PSMC3, NAGA, ETF1, XRCC5, HTRA1, GDAP2, OGFOD2, MPL, CCDC3, TAF5L, KIF6, COMMD1, IGF1, YWHAE, GPX1, P4HB, SLC39A14, PRDM5, CDC73, DLD, HSPA1A, TBX22, PCSK5, KCNA1, ELAVL1, MPO, XYLT1, RAD9B, PGAM2, PLVAP, SLC25A24, PLOD1, METTL6, PMFBP1, SS18L1, EEF2K, CRTAM, EPHA1, NCAPG2, RYR2, PLS1, CHMP4B, MYOCD, RNASE3, PRKCZ, KRT9, SMU1, MSTO1, SLC25A4, AGA, CNGB1, LRP6, F2R, PDGFRA, YWHAB, NME1, TMEM38B, PTN, TRIM32, CMKLR1, WBP2, GNPDA2, PLN, POLR1A, TMEM67, CTSD, FKBP1B, ETV5, INCENP, SHANK3, ABAT, ANTXR1, NDUFS1, BBS12, PNKP, VCL, ASH1L, VILL, BBS4, TNRC6A, AKT2, NQO2, NRIP1, CAMK2B, TLR9, TBC1D2B, RPL26, SLC19A2, NHERF1, USP45, PLCB3, COASY, APLN, C9orf72, DNAH1, BMPR1A, IFT172, FETUB, NDUFS5, NDUFB10, RAB11FIP5, CAPN2, UHMK1, MYOC, IL1RAPL1, RERE, PSMA8, CAPN3, PKHD1, CNTNAP2, SMPD3, LEFTY2, IRS4, RFC4, SLC2A1, UFM1, CLDN18, PDPK1, MAPRE3, USP47, SMAD4, NOG, LCTL, LCOR, FZD2, SLC29A3, CNOT2, HBB, TRADD, MORC2, RBP1, ACAD9, MEFV, KCTD1, VAMP8, SLC25A11, POPDC1, CDK5R1, PPP1R12A, CDC42, KRIT1, COG6, TEAD1, ANXA3, CD81, MAPK1, PDGFB, HDAC9, PPP2R5E, PLCB1, DHX36, TMEM126A, SSX2IP, PLAGL1, DNASE1L2, NOS3, NMNAT2, LAMA1, RPS6KA1, PPP1CB, NR1H4, RAB1A, ARHGAP1, ANGPT1, RBM22, CTNNB1, ALDH18A1, NF2, CACNA1D, PMM2, EP300, PTS, MGST3, AP2A1, FABP7, C5, POGZ, IFT54, CLDN1, CLEC12B, HMBS, TUBGCP5, PRDM14, EPAS1, FIBP, PKIB, EWSR1, DAXX, SORD, RBM25, SMAD2, DLAT, ALOX5, BRF1, PCSK9, BSND, ABCG4, GP1BB, HSP90B1, ARSA, MBTPS2, STRC, LAMP2, MSX2, KCNQ1, NDUFB3, SH2D1B, ATP6V1E1, YWHAG, G6PD, LMOD3, CHD7, SLIT2, MDM4, SLC2A3, TAF6, CDKN2A, KLF4, ABCA1, MED12, OVOL2, USH2A, RAB5A, MYC, GRIN1, DAZ3, ENPP1, DUSP3, BCL11A, CANT1, POU2AF1, MAX, HLA-DQA1, SLC20A2, ARID1B, YPEL3, MEGF8, NSL1, ARMC9, PSMD3, LACRT, IPPK, MT2A, MCM2, SCN5A, PENK, ITPR2, IL1RN, MNAT1, LSM14B, CCL5, SMARCAL1, JMJD1C, KIF5A, SPA17, SCN9A, RGS2, P2RY1, PSIP1, CDAN1, ATP6V1C1, ANG, BOK, PLA2G10, FLNA, DARS2, DYNC2H1, UBE2O, SNRPB2, MAPRE1, HIRA, RTN4R, MTA1, MEOX1, PDK2, PRPS1, SEMA3G, SLC25A5, AAAS, IFNA16, TUBB2B, FIS1, PTPRC, GATA1, RCC2, RALA, SENP2, CHRNA7, SLC2A14, COL9A3, CNGA3, SLC25A19, CAV1, CD177, FOXC1, NBEAL2, HCFC1, HDAC4, HOXB2, COG2, KDR, FBLN5, GFI1B, PRNP, SCRIB, ADRA2C, SH3YL1, MKNK2, GAS1, DOT1L, SLC8A3, NAP1L1, GAB1, FCGR1A, INPP5E, AURKB, KIF13A, PSMD12, DOCK1, TNNI3, STRN, FANCM, MMP14, MADD, ADIPOR1, CDH15, PALLD, PTPN22, GPC3, GLRA1, RFXANK, DAG1, MIA3, TP53I3, TAF15, SPRED3, LBP, CDKN1C, CST3, FANCA, NEDD4, TRPS1, RPSA, NDE1, HYLS1, USP33, LAMB3, TK2, F8A1, FADD, C5AR1, SOCS5, GYG1, DUSP1, APOC2, GML, ADRA2A, INS, SLC45A1, GPR174, RHOBTB3, BRCA1, PCBD2, MAPK13, WFDC11, CDKL5, LLGL1, NCK2, TM7SF2, NRAS, UBE2J2, NDUFS2, CD79B, GGH, SLC7A5, PHKA2, HSP90AB1, GBA2, UBE2A, SEMA6A, SERPINE1, SPTBN2, HBA1, EPHA4, DRD3, PPM1B, RARA, S100A8, GRB2, PHF10, MCCC2, OFD1, BMP6, DUSP10, NPR2, TBXA2R, HTR1A, CHST2, SLC16A2, KIF9, MAP3K11, RBBP7, FUS, FXYD1, RHEB, RARB, CLASP1, EDNRB, SLC6A20, POLR2B, FXYD6, FGF2, TMED7, CUL4B, REXO2, APOA2, RAD51, EIF4EBP2, PHB2, CDCA2, HMGCS1, CACNA2D4, HDAC8, AGER, POLR2K, CDK10, NTRK3, PRKCQ, RBBP5, SLC7A7, UGT8, PINK1, MAFG, OPRM1, HLA-C, TMED9, SPG7, NOBOX, SCP2, NTRK1, PFN4, CDC23, ACSBG2, INSR, NPC1, NME2, PSMC1, IRF3, CLCN6, XAB2, ELOVL4, PPP1R15A, GAS2L2, MYO1C, FBN2, GRM2, PDHA1, ARNT, ACSL4, BRD7, HTR3A, UBA52, AKT3, VEGFA, F13A1, CYFIP1, SART3, MVK, CTCF, ZDHHC8, KLHL24, PCBP2, SLC12A2, PLCG2, DHFR, OSM, DYNC1LI1, HEG1, RAB6B, STX7, NDFIP1, DLG4, COL11A2, EPS8, IL4, DYNLL1, GNAQ, RACGAP1, FBXL14, SMUG1, ATP2B4, KISS1, RBM28, ENPP7, PCM1, STATH, RPS13, IKBKB, MRPL50, KCNE1, GATA2, CC2D1A, TFR2, ERN1, MVD, PDLIM1, SOCS3, PPP2R3C, FRMD4B, GDF1, NGLY1, KIT, PSEN2, TMSB4Y, ADM, PGM2, AHCY, GLB1, SNRPE, ANK1, SPTB, MLYCD, RANBP2, PER1, TTLL11, JAK3, CASP10, BCL11B, BTNL2, SLC5A3, HLA-DQA2, SMPD1, RPS6KA3, IL6, PGAP1, RRAS2, GAB2, GRPEL1, OXTR, DMXL2, XRCC2, TATDN2, GNPTAB, RPS4X, APAF1, MDM2, CD3G, OR4C11, PHOX2B, KIF22, KIF11, MCOLN1, WDR37
